Gene lists read by software from the paper's tables and supplementary files (Rummagene). Names were converted to human gene symbols, whatever the organism studied; row order is not kept.

Genes (19): STING1, HMGB1, PF4, PPBP, IL6, TLR4, CCL5, CCL2, MPO, H2BC21, PADI4, S100A9, JAK2, CXCR4, S100A8, TF, NLRP3, PRRT2, IL18
Column: fphar-16-1537566.nxml-TABLE_4-Gene_names

Genes (191): MYD88, CXCR4, TNFSF10, IL18, RIPK3, TNFRSF1A, PCNA, TLR1, SYK, CX3CL1, PLCB1, VEGFA, MERTK, HGF, TNFRSF11A, BAX, H3-3B, H2BC21, PLAT, PDK4, LCN2, CASP1, FASLG, CD8A, CCL5, CYBB, MMP8, GPX3, MTOR, MCL1, ATG5, C3, TLR7, SLC2A1, CYP1A1, CIRBP, IL3, HMOX1, TRPM2, S100A8, C5AR1, CCL27, IL33, G6PD, NCF1, ORM1, PDK2, PTEN, CCL3, SIRT3, NFIL3, TLR9, DNASE1L3, MIF, TNFAIP3, PFKM, ELANE, TLR2, IL17A, PADI2, BPI, IL36RN, ZHX2, MAPKAPK5, ST8SIA2, PF4, GAP43, SP1, PYGL, PTX3, ITGAM, ICAM1, CSF3, GDF15, NFKBIA, CCL20, CTSC, CX3CR1, RAC1, RIPK1, CRP, MAP3K5, CAD, CCL7, C5, SDC1, F11, STAB2, DAD1, MAP1LC3B, FOSL2, JAK2, PECAM1, FAS, SOD2, COL1A2, VWF, CCDC25, PTGS2, STAT1, HIF1A, NLRP3, MAPK8, PKM, TF, BLOC1S1, CYBA, ADAMTS13, MMP9, IRF5, PGF, CD200R1L, ULK1, APEX1, MAPK1, SPHK1, JDP2, APP, NCAM1, TLR4, FUT4, RAF1, GPX1, CD177, NCF2, NLRP1, KCNN3, DNASE1, PADI4, MLKL, IRF6, CXCL6, IFNG, NFKBIZ, ORAI1, MPO, MAP2K7, PRRT2, MT-CO2, CXCL10, CLEC7A, IL22, CR2, CXCL12, AIM2, ACE2, GSDME, DDIT4, MYOG, DUSP6, IL10, AKT1, HMGB1, PPBP, CYP1B1, STING1, CXCL8, CCL2, ORAI2, DNAJB1, DAG1, S100A9, PTPN22, SLC2A4, SIRT1, ALOX12, IL2, GPR84, NFKBIE, MAP1LC3A, PLCG2, GPER1, IL6, BCL2, APOE, TNFSF11, CD68, CD80, MAPK3, PYCARD, MSR1, OPA1, MAPK14, VDR, PFKP, TNFSF13B, ENTPD1, NOS2, SOD1, PIK3R1, CSF2
Column: DataSheet1.docx-4-Gene_Names

Paper: PMC12021921
